Paper: PMC9527711 (part 4 of 4)
Gene lists read by software from the paper's tables and supplementary files (Rummagene). Names were converted to human gene symbols, whatever the organism studied; row order is not kept.

Column: NIHMS1833590-supplement-2.xlsx-Cc-gene
Caption: CD (sCD), 3 acromegaly (GH), 3 prolactinoma, and 3 non-functioning prolactinoma (NFPA) (Figure 1B; **Table S1**)
Genes (478): AR PDXDC1 ZFAND5 MIA2 RELN N4BP2L1 CREBRF ABCC8 TRIT1 TOR1AIP2 SMIM18 NOVA1 VPS41 UGP2 MXD4 FGF12 TMCO1 MYH6 TOX2 EPB41L3 CENPW URB2 CADM2 RHBDL1 GOLGA4 LARP1B RHEB AK9 ATG12 TIAM1 TMED9 PKD2 ATG9B EI24 CHCHD5 CMSS1 MSANTD4 GPT FAM131C SCN1B WDR45 DYNC1I1 RAMAC PTRH2 PPP6R2 GPN3 TMEM100 ZMYND8 MIS12 RAB3B CALB1 NDNF MAMLD1 KLK12 NUCLEOLIN TBX19 ASCL1 THADA MRPL15 GALNT13 BLM TDRD9 TSPYL2 CPNE4 WEE1 KCNB2 GHR CACNA2D1 SRPRA ASL NDUFAF2 POMC GSTM3 DYNC1LI1 PRKAG2 PCDH9 ATOSA TRMT11 PPM1L DAP NELFCD OGFOD1 TSHZ2 PPARGC1A GABRG2 BRCA1 THAP6 ASRGL1 TP53INP1 KXD1 TMEM190 DYNC2I1 MB CIRSR C6orf89 MSMB PTTG1 IZUMO4 CAPSL PPA1 SSBP1 PSME3 GMCL1 UBE2B C22orf39 DPH3 TUBGCP5 UFM1 CCDC6 BCR TXNL4A MNS1 NAA20 WBP4 DNAJC19 COPS9 IK CKB RAI2 SYNE1 NBN SLC46A3 CREB3L2 PRKACB TMEM258 PITHD1 MAP1LC3B GRIA2 RLIG1 HS6ST3 MT-ATP8 UBE2E3 KTN1 CYP3A4 SF3B5 ATP6V0B CRNKL1 C11orf58 PPIB PNPLA4 SYT4 B3GLCT CCDC34 ERP44 DDOST AASDHPPT PFKFB2 HIVEP1 ENOX2 ARHGAP24 DYNLT3 ANAPC16 ASPDH POLR3GL CAMTA1 CHCHD1 RPGR QRSL1 WIPI2 ALDOB TMEM161B INSR UBL3 NRDC RALYL SPCS2 BICC1 SYS1 TSPAN8 NFIL3 TMEM151B GCNT1 SRPRB POLR2K DYRK3 GPATCH8 PCMT1 CHN1 HSPD1 DNAJC3 RORB PTPN11 DDX24 SARAF C15orf61 MTREX ARHGEF35 ARG2 CD164 SLU7 GSDMD MYEF2 PSENEN PCOLCE2 BTBD8 RCN1 SPATA6 SKIC3 PLEKHG5 PPP2R3C DDT CWF19L2 AGPAT5 ZNHIT1 SLCO3A1 AP2B1 SNX2 TSC2 TMEM125 ETFB HECTD4 AJAP1 SNAPC5 DNAJC12 RPRM HSPH1 SYTL4 USP31 B9D1 IRS2 TRAPPC1 RSPO3 CRB1 POLR2L SSX2IP FRMD4A TIMM17B CALR GABARAP KCTD17 TRDN CTBS EFHC1 RBM41 PGAP1 MMP24OS EIF4G3 CHRNE ABT1 PICK1 KRT18 CYB561D2 RPP38 SMYD4 C8orf33 ZBTB16 NOP16 PCSK1 GRIA4 HSPB3 ING2 UBE2D1 AHCY MGAT4C CD24 DDX23 PPM1K YPEL2 CYB5R1 SMARCE1 FMO5 CES4A BOLA3 DAPL1 IL20RA ORC3 SELENOS FST OFD1 LPIN2 NUB1 EGLN1 MTIF3 TMEM178B RORC TBC1D4 YPEL3 TCF7L2 PPIL4 ARL5B GYG1 TACC2 CFL2 TXLNB RYK ATP6V1C2 DYRK4 TSC22D1 AZI2 MCTP2 EIF2S1 MERTK SPOCK1 COL28A1 ATAD2 FASN TM2D3 MED28 GLCE ERRFI1 NAPA CSPP1 PID1 RASSF8 CLINT1 CREG1 LGR5 CDC50A H4C3 SYT14 MZT1 INSM1 DCXR AZGP1 MT-ND4L C2CD4A PAK1IP1 PRMT2 TMEM256 HOMER2 CETN2 CUTA ZNF33A KIF21A SCIN GMPPB GAL B4GALT7 PPM1H HTATIP2 RAB3C PWWP3B USP6NL SLC30A7 ERO1B DSEL HSPE1 MT-ND6 HSD17B14 SYT1 KLHL8 TM7SF3 PAIP2 POC1B PMAIP1 PLPP5 NUDT16 GPHN RPA3 MSRB1 YWHAE THEM4 TCAF1 MANF WDR43 R3HDM2 EZH1 CISD2 CCR10 AP3S1 ELOB AAK1 LUC7L3 PPFIA2 RPN2 MAPDA UCK2 CCNG1 SCG2 UQCC2 KIF20B ATP5F1E PHB1 MCPH1 HDDC3 ZCCHC9 RALGAPA2 ACVR1C USP27X GLRB FCF1 CAMK2D STXBP6 MAN1A2 MT-ND3 KRT8 FAM3B DERL3 PHACTR3 MRPL3 MBNL3 GCHFR BRD9 SGK3 BRD8 RNMT CCDC93 TMEM67 KCND3 SORT1 LCORL PPP1R17 NR3C1 DERL2 HARS1 CAST HSF2 HYOU1 WDR83OS COX7B BORCS7 HFM1 AAMP FBXO31 PACRG RNF19A SERF2 LRRC1 TNKS ENPP2 AMD1 SPATA16 ABCA12 LIN7A ZBTB49 SPIDR CHIA OSBPL1A PNPLA8 ESF1 SLCO5A1 PCID2 WDR12 BBOX1 GADD45G GK5 RASSF6 CYFIP2 CRELD2 PNO1 BCCIP SFXN4 SELENOM PHF3 MLEC GNMT COPS8 DNER HCCS CCDC181 DNAJB9 SLC25A27 RASEF KLHL24 SERTM1 PCMTD1 TLE1 SEL1L TSLIG2 N4BP2L2 HAGH ALDH6A1 ARL6IP1 EPS15 P4HA1 ARHGEF5 SLC39A8 CRELD1 GART LDLRAD4 SERINC1 RNPC3 ANAPC13 MTRR CYB5D2 TMTC1 GOT1 SYNE2

Column: NIHMS1833590-supplement-2.xlsx-Cm-gene
Caption: CD (sCD), 3 acromegaly (GH), 3 prolactinoma, and 3 non-functioning prolactinoma (NFPA) (Figure 1B; **Table S1**)
Genes (908): WDR83OS UBA3 INAFM1 PSMA6 TMEM69 KCTD7 JKAMP HIVEP3 ZNRF2 NUDT3 PDS5A ANAPC16 ADGRB3 ALKAL2 SLC38A1 CENPS CDADC1 DLST EXOC1 TRAPPC10 ALDOA PGAM2 SMIM29 ENPP2 FAM216A CYB5A FAM117B UBE2M SENP1 SASS6 CCDC57 GGCT ASCL1 NUBPL PQBP1 C1orf122 PIN4 USP27X EIF1AX UTP18 TIMM9 RHBDL1 INSM1 PSEN1 TMEM11 SESN1 PHACTR3 ELP3 PRDX3 TFEB PLEKHG5 TMEM231 BBOX1 SSC5D MOSPD2 NFKBIL1 PEX5L MPG ANKRD46 ZNF595 FASTKD2 LARS1 CWC27 PDHA1 UNC80 RTL8A IRAK1 CALB1 CYB5R1 ITGAV APH1A ELOB PDAP1 LRRC24 SYT1 MDM4 SCG2 GMPPB SMYD4 TFB1M COX4I1 SRGAP1 KIFAP3 RALGAPA2 NDUFS6 GAL NSG1 CCNDBP1 MTMR3 DYRK2 PRXL2A STK26 MCEE PAIP2B PHAX STUB1 RBM11 NRDC CCT6A RNF146 RNF121 HINT1 PILRB FASN TXNDC17 C18orf32 ESPN CBX6 MIEF1 MANBAL OSBPL6 GPATCH8 CRYL1 FAM13A IARS2 RETREG1 ATP5MF CPLX2 KDM4A SPOP RORB ZSWIM8 TRAPPC1 SYCE1L SIAH1 SPATC1L BRMS1 CHKA UQCC2 ASRGL1 AK9 MAP2K4 ATR MAPK6 DHCR24 PCP4L1 HCN1 TOM1 CYB5R4 REPIN1 NRDE2 NDUFB11 CCDC47 SFXN4 SDHAF3 UCHL3 CAPRIN2 MFSD1 CAPSL PDRG1 SPRYD4 NUDCD2 SPPL2B NAT14 STK33 ATP5IF1 DRC8 MERTK NDUFAF7 NEIL2 STAG2 UBLCP1 DUSP3 DHRS12 CCNQ EPS15 ASPHD2 RLIG1 FGFR3 SLC9A9 FKBP5 ETV1 CKB EIF5 JMJD8 FBXO25 BCR PPP1CB CMBL FKBP1B EDEM1 TMC4 ATF6 COMMD6 PIM3 TXNL4B C12orf43 RPL22L1 MAP2 GDI2 POLR3GL SMARCAD1 ZMYND8 SLC43A2 TTC7A CNST FKTN EEF2 TMEM161A UBXN4 CACNA2D3 LSM8 CKLF MAP1LC3B CMC2 ATMIN PRKAG2 RAB18 PCP4 KDM4C PDCD6IP ATN1 UCKL1 SPG7 RWDD2A KIF22 NUDT9 TRIM73 AGPAT2 RTRAF ELAVL4 CCDC25 NT5C2 MMAB MRPL15 NDUFC2 NUFIP2 KIAA0930 CHTF8 TMEM192 BMPR1B WDR11 KCND3 UQCRC2 INTS12 SMYD2 ATG13 GALNT8 HSD11B1L THOC3 DECR1 YPEL3 CDC37L1 SLC1A1 RAB5B ZNF789 SMIM18 MRPS35 RASD1 BLVRA RNASEH2C VPS52 DOCK5 C22orf39 CALR MYCL RSPO2 CCDC34 PAIP1 RAB3B NDRG4 ADAM22 CATSPER2 TC2N HSDL2 TUSC2 ATP11B ITFG2 BCL6 SCRN3 FER MICOS13 RBM18 TMTC1 NAPB SLC11A2 KLK11 SERTM1 LYRM7 EXOG EWSR1 ACSL3 CCT4 URB1 USP6NL MIB2 NCAM2 MT1G ACSL1 SPIRE1 MRPS9 TP53INP1 ALDH3A2 WDR43 MTG2 CACNA2D1 MIER3 NUDT21 UBAC1 WNK2 NCAPD3 CELSR1 GLRB PPIL2 RNF130 GRIA2 CNOT4 CNOT12 LARP4 TATDN1 TMEM178B KCTD17 CLK1 GFUS WDR83 MGAT4C ACTR1B TDRD9 SNX21 MRPS11 EPB41L3 SRPK2 IPMK RBM15 ACOX1 ENDOG CFL2 MRFAP1 SNX22 COQ9 AURKAIP1 RAB5IF DDX25 KRT18 PER3 NDUFAF8 MNAT1 ZFP91 MRPS25 GMFB HIVEP1 PRKDC WASHC3 NEK9 NICOL1 DGKB HSPBAP1 NNT FKBP4 TBC1D4 METTL5 MYO9A CHD8 DENND2B MAP3K4 FFAR4 SPINT1 CCDC112 ATP6V1B2 TMPRSS6 SLC6A8 PRMT3 COA1 PHB1 MRPL14 RAB21 COPS5 COX5A TRIM37 FUNDC1 DERL2 PHF23 MAP3K12 CLCN4 GTF2F1 NGRN STX16 ENO4 TNFRSF21 POMC RORA SEM1 CHAMP1 EEIG1 ZBTB20 ATL1 MAN2A2 GNA12 ZNF189 SIRT2 WEE1 RPAIN ERO1A RCL1 ATP6V0B CFAP61 TFAP4 DRC12 TBC1D19 ZNF277 SLC25A17 MTRES1 LSM5 BCS1L NKIRAS2 DYRK3 RNF41 DMTN CST6 AP3B2 GLCCI1 PCOLCE2 UBE2W PPID JPH4 CRYZL1 CPSF7 GATD1 GALNT1 OGFOD1 DCXR NDUFB7 CD24 NFIL3 SSX2IP COX7A2 NDUFA3 OPCML IQCK MTCH1 KCNJ6 NDNF POGZ U2SURP ATP5MJ AMFR BRF1 LCA5 METTL2A ATP5PB NPNT SUSD6 EGLN1 ETFDH KRT8 PSMC6 UBXN6 NDUFB1 RERG PPOX SH3GLB2 HARS1 MAP1A SUCLG1 C1QBP CD72 DIP2A PSMD10 RANBP9 C8orf76 KLK12 QSOX1 FADS1 BCO2 SLC6A6 ABCD4 EI24 PSMC5 TEX261 DNER MRPL40 FBXO32 ZNF445 GATAD2B MTF1 EMC6 TTPAL ZNF680 REPS2 DNTTIP1 FAM110B CA8 RPGR RASSF8 PFKFB2 PEX19 CCDC74B TOM1L1 ENTPD3 GNAZ GNB2 ITGB3BP GCFC2 AP5M1 ZNF706 CKAP2 IL6R ABCC8 PSMG4 OCRL PAFAH1B3 C6orf89 NUP42 PARP12 RPL36 WDR3 NDUFB3 DPH5 MRPS16 SLC1A2 MTCH2 MLX EHBP1 ROGDI FOXO1 COL28A1 HDGF IFT74 MAP1S SLC47A1 IST1 SNAPC1 TBCK LAMTOR2 YIPF1 SYDE2 GHITM SLC35B1 ANKRD39 SLC9D1 HELLS ZNF395 VDAC2 ECPAS TRIT1 COG5 H4C3 HNRNPUL2 ZMAT2 COX7B RPF1 TTC17 CHCHD5 IFIT1 SF3B5 TMEM80 ISOC2 NFXL1 EIF4A1 PIK3C3 TSC2 POLR2H OSBPL1A ZNF84 TMEM63C TPD52 VDAC3 NR6A1 PMAIP1 CYB5D2 RPL38 DSCAM SSBP1 DTWD1 ATF7 NEB SUPT6H RNF19A TMEM135 POR ATP6V1C2 GGPS1 PPP6R2 ACO1 GPKOW MYCBP EIF3I RBM4 PID1 TCAF1 RNF123 C15orf61 SMARCA4 NUDT16 ETV2 SURF1 ARL5B LIAS SLC25A6 TINF2 VPS29 PPM1H UBE2D1 PMPCB SLC46A3 MTFR1L ASPDH LMO7 UBE2B PM20D2 MRPL33 DERA WDR6 ST13 SLC35E1 PTGFR ZBTB16 RBM45 CPSF3 POLR2I GLRX2 GPR155 GTF3C5 SRP14 WDR12 HCFC1 ARB2A TSG101 FMC1 TAC4 TRDN SLC39A8 WDFY2 UQCRFS1 NDUFA11 ZNF195 SORT1 PGLS GNPTG IDH3G RHOBTB3 WIPI2 CDKAL1 ZCCHC17 SYNRG NEDD1 DNAJC1 IRS2 CCDC6 CNOT1 TIGAR NAA50 MMP24OS NOVA1 SMARCD3 KCNH5 SMAP1 RAD54L2 ACTR6 RMND5A MED11 PDZD4 PRPF39 ORC3 CUEDC2 ZNF25 USP32 MRPL16 MRPS18B DCTN1 MTIF3 RBIS ABCB9 TMEM256 KBTBD7 TRUB2 PCMTD1 MRPL44 IDH3B AP3D1 COPS8 DMAC2L FXR1 LEMD3 NPR3 RWDD1 SPATA2 MRPS10 WNK1 YAF2 ALDOB LYRM2 SMIM7 IGSF8 ZNF428 IL20RA SMPD3 PDE4DIP ARG2 NDFIP1 ENPP4 RASEF SNX2 ANAPC11 USP16 PPP1R14B PGAP4 MTHFD2 MEIS3 FKRP BCOR CA11 CDC16 KLHL36 CPNE5 DBP ZNF511 HECTD4 CACYBP COQ5 RAB3C AHSA1 HSPE1 HSPB3 TMUB2 MAN2C1 CXCL13 FBXO31 MT1E COPS9 HP1BP3 FAM131C RPH3AL ZNF460 TIAM1 SYNE4 OGA SDF2 PGD PCBP2 SERBP1 STN1 URB2 ADRM1 LETMD1 COA5 ARL6IP1 CCDC93 LARP1B STAP2 VPS41 RPRM ECHS1 TIPE3 PPP1R9A PDPR BIRC2 RTN1 UBL5 PPP1R12C HNRNPR CCT8 SLC44A4 CCDC88A BRD9 GNPTAB ZNF787 HMGCL C17orf75 SMARCC1 C15orf40 POLR2L ZNF518B MRPL21 CISD1 MRPS18C HDDC2 CALM3 CKAP4 MRPS22 PCDH9 ROMO1 NDUFB2 SLC16A7 CSE1L RPS26 APRT KCNK15 HCCS PTRHD1 OSBPL11 CCNI SNX12 ZBED5 CTC1 CEP72 CCDC28A NTAQ1 REC8 KCTD13 NDUFAF6 NEDD8 NDUFB10 BCL2L2 PSD4 TIMM8B FSTL5 NR3C1 ERG28 ADGRG2 BRCA1 LIG4 ZFP62 RNF128 CPEB1 SLC25A33 SEPHS2 PFN2 MAML1 MAPT PPARGC1A MRPL12 SNRNP25 TBX19 CASD1 NDUFAF4 CREG1 KRCC1 OXSR1 MYBPHL RAB9A ZDHHC17 MTREX SLC16A12 UQCRQ MCTP2 KLHL8 SGCB KLF13 DCC GADD45G PHYHIPL NT5C3A API5 ABCA12 ZXDC DGKG DDT MAPK10 STEAP2 SHTN1 OSBPL9 ECSIT AGPAT3 ACBD5 TMCC1 ASMTL MMP23B CHRNE TIMM10 AKAP1 HS2ST1 PTP4A2 HLTF E4F1 PIANP RABGEF1 USP10 CETN3 KIF5B MRPS15 BRD1 TOMM20 MROH8 NAA16 ADGRL1 TMEM238 RNF20 EXOC3 HDDC3 SRP9 FST CALM1 MAPK14 SH3GL2 COX6B1 RALYL OARD1 SART3 RANBP2 SRSF10 CRELD1 EVL MICU1 SMIM1 NDUFA2 ATP5MG CCNT1 RAB39B PPM1L SPOCK1 YBEY MAPK13 SNX24 CEL MKRN1 HIGD2A TAFA2 MT-ATP8 SLC9A6 MT1X SDHAF4 B3GNT5 ZDHHC5 RPS10 RANBP6 NDUFB6 AFG3L2

Column: NIHMS1833590-supplement-2.xlsx-Cnot-gene
Caption: CD (sCD), 3 acromegaly (GH), 3 prolactinoma, and 3 non-functioning prolactinoma (NFPA) (Figure 1B; **Table S1**)
Genes (1748): ANKIB1 ITSN2 FRA10AC1 TIMMDC1 ARL1 EMD FUNDC1 ZNRD2 RNF146 SETX CYFIP2 ARFIP2 DYRK1A NT5C ATP6V0E1 ZNF428 TSEN15 KGD4 MAPK12 PSMF1 ZNF706 REV1 UBA5 DYNC2H1 ZDHHC4 GNPAT CFAP97 HSPA12A PPP6R3 TARS3 C1D LRRTM3 IFT57 RNF216 MBTPS1 LSS SAFB2 LARP4 DNAJC21 YIPF5 DGCR6L ZFR2 SHQ1 ISCU CHMP4A DEMA1 JTB JMY ZFYVE16 SLC6A6 NOC3L FBXO9 CHD4 ELAVL4 TPST2 PAIP1 BICC1 PHB2 ARMCX2 GUK1 ZNF22 BTF3 SEC23B OSTM1 RBP4 TCTA MCEE CYB5B ACLY GTF2H2 UGP2 NACA CAV1 MYG1 LRRIQ1 MCL1 SRM ENO4 IST1 FZD3 ALDH1A1 RIMS1 POFUT4 CLN8 CCDC184 SGCD RPL7A ZFAND1 REEP2 CHLSN CHMP3 PCBD1 GRIA4 NSRP1 SLC38A1 HSPA9 NENF ETV5 RFX1 IL20RA TMEM126A NRBF2 RSPO3 SEMA3E EFNA5 SRP19 DNAJB14 ENTPD4 PCOLCE2 NPRL3 XRN2 JAM3 PIM3 SLC25A32 TASOR UBE2G2 CCNB1IP1 NSUN6 KIDINS220 ATM SPTLC1 UBE2V2 IP6K1 PDIA4 IQCK MT-ATP8 BTBD7 G3BP2 UROD REX1BD SLC27A3 WDR46 LTBP3 C14orf119 ITPRID2 COX14 POLDIP3 UBN2 HSPD1 ZCCHC2 ABCE1 GTF2B MRPS5 GSTZ1 ERO1B SRRM2 RPF1 SMYD2 FASTK MSMB PLEKHA3 ULK1 P3H4 MED7 TMEM219 SLC38A2 C2CD4B PSAP SS18 BLTP1 RIPPLY2 CFAP410 BCAM NDUFS5 HSPB3 PHACTR3 PPP3CB PSMD14 FBXO32 HYOU1 FBXO33 FAM114A2 SMAP1 EIF3D SEC22C CS NSD1 CRELD1 ESCO1 DLG5 APRT RIIAD1 CDC73 PER1 LETM1 CDC5L MTURN TAX1BP1 MRFAP1L1 EXOC7 TLE4 SIAH1 ARF4 PSMA1 ATXN2 GLO1 TBC1D20 APEX1 KDM2A PSMB6 KLHL8 POLR1C GBF1 PRKACA ZMAT2 PRKAR1A KLHL36 SRPRA MAGED1 GADD45GIP1 TRRAP TBX19 TREM1 SSR3 MRPL50 SINHCAF CIB1 HAX1 NUDT16L1 BRAF SCAND1 POLR2E TUBGCP2 EPHX2 BCAP29 RPS6KB2 YIPF6 TFRC CFAP36 ACTN4 C6orf89 UBA6 SLC46A3 FH ANAPC5 SMYD3 SYNGR2 HEATR5B MT1X BRPF3 MAOA RALGAPA1 SSPN MAN2C1 GMPPB ZNHIT1 C1QBP PPIE PRKCSH IPO8 NCOA2 SNX22 PPIB HSD17B4 KCNJ3 CIRBP DRAM2 C9orf78 FBXO45 PRPF38B LAMTOR5 TMEM8B UBL3 PMAIP1 GLRX2 DCC GNPTG VPS25 RBM12 SREK1IP1 ISG20 BRD10 MED13L NDUFA10 SLC30A7 DENND2B FAM76A FAM174A KRIT1 NME7 CYB5A RAP1GDS1 HOMER2 TMOD1 CSNK1A1 SLC29A1 TTC17 NEB HSPA1B NCOA3 DYRK4 ORC3 BCL3 SF1 SNF8 RPL8 TMED10 PDZD8 POLR3E SIPA1L1 INTS10 NPLOC4 INO80C SIK2 PPP1R10 TMEM127 ARL6IP5 USP22 NDRG4 SUCO NACAD COG7 BBLN MRTO4 NAGK SUPT5H BEX5 C9orf72 RPH3AL WDR45B UBXN1 GALNT8 TASP1 COG1 UBE2D2 TRA2B THBD PAWR COA1 GOSR2 SNTG1 NAPG GRPEL1 FAM162A RPS12 IL6R ZNF827 U2AF2 SNX3 ZC3H6 SENP6 TM9SF3 RARS2 BLCAP DNAJC12 SLC30A9 SLC35A1 KLF4 SMC5 APOOL CHD7 SERPINI1 GPX7 APBB1 AMPH ALPK3 WNK3 HSPA13 MKKS NUP50 GFPT1 VTI1B M6PR PRKAG2 FURIN UBE4B DPM1 PRKCH SPAG7 POC1B MIMS2 TRMT11 RIOK2 C1orf122 MRLN MRPL19 TOGARAM1 ISOC2 ACIN1 SVIP SPATS2 UBE2E3 ACTR1A SERF2 VPS28 NSG1 ATP6AP1 MT-ND5 DACH1 SLIRP CHM LAMTOR1 TSPYL4 HUWE1 MIEF1 PEBP1 GPT MRPS23 SLC4A1AP ZDHHC2 IDS NDUFS2 CNN2 TNFRSF11A QSOX1 RAB2A WDR83OS DYNC1I1 DDX42 ATRX KHDC4 C5orf15 TCEAL9 STMN3 PDXDC1 HMGCS1 RPL22 SLC19A2 UQCC4 CAB39 DAD1 HADHB BDNF ANXA7 CTDNEP1 CDC123 GOLGA2 PBX1 ENY2 CDC16 TMED5 NFIC PPM1H SMPD1 PJA2 MTR GPM6A LAMTOR3 LYRM4 STAM2 ATP6AP2 ZCCHC17 SLC25A13 MLX COX16 RLF SLC11A2 MAGI3 HELZ TMED1 REXO2 NDUFB10 DHX8 HM13 CAPZA1 RAB31 IFTAP DIRAS3 MAVS BET1L NAP1L5 PPP6R2 ATP11A C8orf82 GNL3 BMERB1 CNPY2 KIZ CHPF SDHB LGALSL RABGAP1 OSBPL1A NFU1 SPATA2 ACSL3 ITGAV RAD23B GTF2IRD2 NDUFA3 IBTK IMP4 RNPC3 UBE2Q1 STUB1 ZDHHC21 VEZT RNF24 DENND1B ARV1 PEX26 PARD6A ORMDL2 SMYD4 STAT1 ARCN1 NDUFB6 ZNF655 GHITM ZNF302 ARMCX6 BCKDHB SCG2 KRT8 PARL MPHOSPH10 SH3BGRL3 RCHY1 QRICH1 GANAB NKTR MRPS26 ZNF708 CRYL1 GNL2 EYA4 PRMT9 NSL1 LSM12 SCAMP5 CSRNP3 HSF2 CELF1 TMEM87B SLC25A46 SSR2 CLDND1 NUP88 UTP14C ATP5F1A NUDT14 FICD QRSL1 FBXL15 DELE1 IFT43 IARS2 TOM1L2 SLC6A17 ATOX1 CNTN1 PEX16 DMAC2L SF3B1 ZNF397 RPS14 PDE7A TM2D3 EMC7 VAMP4 EEF1D ERG28 CHPF2 RAB3B DDX5 RPL3 PPRC1 TMEM141 GOLPH3 NUCB1 PSPC1 RPS6KA2 STRAP SELENOM MORF4L2 MRPL32 PRKRA SF3B5 CSTB CCNL1 PPT1 SETD3 KANSL1 EXOC1 TIMCC MAP2K2 BAIAP2 DNAJB6 CYB561 PRP4K STX18 MGRN1 HNRNPC DNAJB5 DNAJC25 WBP2 MTHFD2L GNPDA2 PAFAH1B2 GLCE MPV17 LIN7C DFFA MORN4 SPRED2 TIMM10B FEZ2 NAA15 SMAD2 SGK3 SYS1 MRPL52 IL13RA1 CDO1 USP27X MRPL42 BBS7 RPF2 TDRD3 GNG2 EMC2 ZFAND3 CD24 KPNA5 MSANTD4 MON1B EWSR1 TMEM128 TNRC6A RXYLT1 GPCPD1 HDLBP NDUFA5 RREB1 VAMP2 TAF15 CLTC LMAN2 TERF1 ZNF146 MAP2K4 NF1 QPCT RTCB CAAP1 PPP1R2 PTRH2 CTSD KDSR RNF14 SLC41A2 WIPI1 CWF19L2 ELL2 NTS TRAPPC6A MAGI2 SKP1 USP24 CDR2 SUSD6 OGFOD3 TUSC2 DYNC1H1 CAMTA1 MAP3K7 SERPINB6 SLC2A4 SMOX ARFGEF2 VDAC2 TMEM243 ST3GAL5 RBBP5 SLTM TMEM245 CABCOCO1 GINM1 SPIRE1 TCF25 SRSF9 KLHL2 CSNK1E GSN PIGH GNS ABHD13 ALKBH5 PIGT BDP1 ARFGEF3 MAP1S PTGES3 UBE2L3 TSC22D2 KCNH5 LONP2 PTBP1 TCEAL2 HOOK2 MRPL20 AP2B1 B4GAT1 TMEM147 POLR1H FLYWCH2 METTL21A TSC22D1 RORA HIVEP1 MYDGF ASB8 PNKP ARHGEF12 PRRG2 SUPT4H1 SPATA16 KCMF1 SRGAP1 SPRYD4 PGD NOL7 TMEM53 PIGF ATP6V0D1 TPGS1 ATP5ME CCN2 CHMP2A TPM4 BZW2 SLF2 WIPI2 UPF3B ZSWIM7 ACOT13 ZBTB35 TRAPPC11 PSMG4 RECQL CHD3 CTNNBL1 FAM217B CFAP61 RNFT1 XPNPEP3 TRIM52 CPQ GPBP1L1 MEF2D RGS16 EHBP1 RDH14 NCBP2AS2 DCAF5 ANAPC13 USP51 SMIM26 CDC42BPB PYCR2 PLCB1 ERI3 NR6A1 ADGRL1 TSHZ2 SYF2 C2CD4A RPS13 YARS1 BRWD1 ANKRD37 DDX24 PDZD11 ATIC UFSP2 TBCA KLF9 PPM1L COX7C SLC17A5 SGMS2 ODC1 MPZL3 PEF1 RPS4X UGDH SCAF8 SSX2IP ACBD6 RUFY3 CMTM6 PPIL2 UGGT2 MAGOHB NR4A2 SAMD4B SRFBP1 TOR1AIP1 POU2F3 MDM4 C15orf61 PRPF4 ARID4B DICER1 MAT2A LMBRD1 PPIL1 ACYP1 SOS2 CRB1 SURF1 SEL1L ZNF770 CLDN3 P4HTM HIBCH MAP2K3 SAR1B DCUN1D5 R3HDM2 SP4 CLDN12 ACYP2 USE1 MTREX MYNN PCSK7 SLC39A10 SELENOP DCTD PFDN5 SLC25A11 ZNF37A SDC2 DUSP12 ZNHIT6 RPS28 MGAT4C FXYD6 CSRP1 TMEM223 WDR13 TAGLN3 B3GNT2 UBN1 IFT27 ASH1L DHRS9 MIB2 RPS27A ANKRA2 ELOF1 HS6ST3 RCN2 PDXK TMEM11 MAT2B LIN52 IREB2 TXLNB RNF20 DIS3 CALD1 RPS27L ALKBH3 CUL4A KRCC1 EIF2A CHCHD3 ETFA OSTC DDA1 SNX6 PPP3CA C18orf21 MED29 PPFIBP1 CNR1 ETF1 FAAP20 PIK3R1 CLDN9 PSMB2 JAGN1 KDM5B P3H3 NEMF TMEM230 BRD7 ZMPSTE24 C5orf24 ABHD6 FAM168B DMTF1 CLNK RNMT CAMK2N1 CA11 DAZAP2 BBS2 EMP2 CLVS2 PANK3 CCNI GNPTAB C18orf32 NOAZFP SIX1 CHGB KDELR2 HLA-C YIF1A MTMR4 CHTF8 UBL5 MPHOSPH8 STXBP1 GK5 MORN2 TEN1 TMEM161B FRMD4A ITGA3 LYRM2 GORASP2 RNPS1 SCN2A NANS INSR PIAS1 COL1A1 GLRX3 TXNDC11 MICOS13 ZNF644 TMEM61 PSME3IP1 LAMP1 DPH5 PABPC4 UBR2 AASDH ITCH LIN7B RNF212 MRPL54 ZFHX4 CBY1 DYNLT3 EFR3B MMP23B RNH1 SC5D RNF181 ELF2 EIF2AK4 ABHD5 FDFT1 MACO1 SEPHS2 CDV3 PEBP4 RNF41 PKIG SYT5 FAM222B CYB5R3 ZBTB43 RPS29 C19orf81 DCAF7 RBM23 GEM BEND7 ACTR2 TAOK3 UBE3B TEX9 ZNF275 CHD6 CD55 TSPAN6 TMEM106B FARP1 ACTR6 C1orf21 CPEB1 PRPF38A SND1 HDDC3 CISD3 COX5B SARAF SPOP NDUFAF2 MTRR TP53I13 TIMM50 CRELD2 CCNT2 DMXL2 CDKN1B MRPS30 SERTAD3 ARHGAP1 SYNRG PCSK1 ID2 PSMD3 TTC19 JMJD1C RAB3C PSMA5 VAMP3 PLCL2 RPS15 CHMP2B SPTSSA SECISBP2 SORBS2 TNS2 ZNF493 SMARCA5 PTP4A3 YTHDF3 ARL6IP4 DAG1 COX7A1 PLPP5 PRXL2C ROMO1 ARF1 RTCA RORC TANK YIPF3 ZYG11B MSL1 TSTD2 INSIG1 MRPS35 ELOB MRPS18B MAP6 BCCIP MAPK8IP2 RICTOR PAPSS1 NUDT16 TMEM131 CUL1 FBXL5 TUFM SLC25A27 MFSD8 SLC35G2 AAMP CRY1 CHRAC1 LDOC1 CCDC186 SRP14 GFM1 PRPF40A UBAP2L UAP1 SDHA EXOC6 OLFM1 FNBP1L MBP RPAP2 TMEM183A CYP3A4 UCHL3 MTCH2 NHLRC2 MEAF6 EDEM3 PTOV1 DNAJB9 PLEKHB2 TRIM27 SCN1B TAF2 LINS1 LKAAEAR1 SOCS2 RANBP6 ELP5 WDR59 NRIP1 ZNF431 YWHAG SPAG1 HERC4 DENND11 MSMO1 COMMD3 IL1R1 COMMD1 ACBD3 PFKFB2 MIA2 RNF170 DPP7 RSRP1 RPS19BP1 DCAF8 RPL11 NRDC CDC42SE1 ORMDL3 TPD52 CLINT1 RAB5IF GNL1 EXTL2 ABHD18 ARHGAP29 CAMLG TYW3 GPRASP1 SF3B3 FBXW7 RBM39 ACAT1 RPL9 RPN1 NOLC1 ZFX IARS1 LENG8 UXS1 NOL8 PCMTD1 PI4KB RPL38 CHID1 RALGDS PREPL SMIM20 RPS11 CAP1 IFI44 LARP6 SS18L2 PNN FRYL TMEM39A AURKAIP1 USP47 AR PEX39 SERP2 NCK2 KIF3B STRN3 AMN1 DESI2 FAM13B CREM ZFR ADK KIAA1191 MRPL15 DNAJC2 TDP2 SDCCAG8 NBN TOB2 HNRNPH1 SNX27 UBE2F ALDOB GOLGA3 VPS53 NOP10 PCSK1N SLC25A17 TTC5 SLC24A2 AP5M1 ENPP2 CHTOP ODR4 PUM3 ATP2B2 NDUFA8 OSBPL2 SSU72 DHRS4L2 PRR7 FERRY3 CASD1 ZNF280D GRB2 UBXN6 PRPF31 PSD IFT74 DCTN4 B4GALT7 FMC1 MRPL40 COXFA4 VPS51 RNF10 PGRMC1 BABAM2 FAM177A1 PFDN1 TMEM167B KCTD17 BOD1 RBM3 UGCG VPS41 SCRN3 HIPK3 VCP KLC1 BEX4 RASGEF1B CCNL2 CFAP20 MAP2K1 CCNY DAPL1 SFT2D2 MAPKAPK5 PGAP4 TMBIM4 PRDX1 PPP1CB ATP6V1B2 TMEM80 TVP23B DKK4 NDUFA2 BLOC1S6 C22orf39 TIMM13 INTU NDUFS1 RPL5 DPYD RAB5A TBCK RAB1B PHF3 RPL41 HSP90AB1 LRRC8B ESF1 RPL28 PACRG RBM33 LOC102724594 ELP2 RTF1 CYB5R1 LAP3 RAB1A DUSP4 PPFIA2 MFSD11 GOLT1B SBDS BET1 CCDC47 DUSP26 VPS13C WASHC3 DERL1 GOT2 TM7SF2 OSBPL8 EIF3J SMAP2 HLA-A COL21A1 SEC61A1 DNM3 PHF20L1 MB NCBP3 TMEM208 YPEL3 SCPEP1 SNIP1 RPL37A SAP18 A1BG DDHD1 FOXJ3 COQ10B PRH1 FOXO1 CSNK2B PPA1 LCN1 CCDC66 PSMB7 KIAA0319L CREG1 NFE2L1 MCTP2 ACVR1 MXI1 RUNDC3A ZNHIT3 NCOA4 SSR4 SF3A3 TERF2IP LONP1 TTC1 ZMAT1 CTSL SYT11 RANGAP1 PGM3 ATP5MJ ELMOD1 VMA21 GLYR1 N4BP2L1 PATJ TSFM TSNAX CDKN1C ATP5PB KRAS NIT1 RNF130 STARD3 JAK1 GTF2E2 CNIH2 CCDC91 LPP ASPHD2 ALDH18A1 CCT6A FGF9 SMIM29 DPH3 ATP6V1G1 ATG101 RPS27 PSMG3 MADD SEC22B CUEDC2 RRAGD DUSP2 MIS12 KRR1 SF3B4 CXXC5 EIF4A2 MT-ND1 CFAP65 EPB41L3 EMC10 CNOT6L WAC MT-ND4L NARS1 TRAPPC3 RAP1A HBS1L RRP15 CLIP1 RELN TRMT13 ENTREP1 C6orf62 SRPK2 TMED2 RWDD1 PMPCB ATP5MC1 ECHDC2 GADD45G FAU NAP1L2 XPA WHR1 HMGN1 SAT2 TOMM70 UNC50 ENSA URI1 UQCR11 GABRG2 ZBTB38 PELO ALG13 TSPYL2 ZNF226 TSPAN31 PFN2 HSPE1 PDLIM3 CMAS NBR1 RPL13 PEPD MRPL43 EAPP YAF2 RNF7 KRT18 TOLLIP EBAG9 YPEL2 DYRK3 STARD7 ATP5F1D ZNF24 RRBP1 TMEM242 SLC39A6 AFG3L2 DDX6 SEC61B ALG5 KCTD12 UVSSA SEC61G SELENOS ABHD17A PGGT1B PRUNE2 PRELID1 MRPS9 USP15 TMEM255A ACO2 ARHGEF5 CIAO2B AMZ2 HOOK3 CLPTM1L ATOSA FAM131C MBD2 ANKRD46 JADE1 CDIPT GCSH MPST RGP1 NKAP SSC5D GOLGA7 POR ABCC8 RBIS DDRGK1 KIAA0513 NFAT5 BECN1 CAPSL C19orf53 CHCHD5 CHMP5 DTNBP1 ZNF189 KPNA6 MYH14 PRR14L PRPF18 URB2 MRPS7 BTBD8 COG2 PARM1 GABARAPL1 DTD1 CNOT4 SMAD4 BLTP2 CDK5R2 NAP1L3 CCDC28A MRPL21 FXYD1 SMARCD3 REEP3 IMP3 C1GALT1 PPWD1 TM2D2 NAT14 PDCD6 ANAPC16 PDHA1 TMEM41B KCNC4 SPG11 POLD2 SNRNP200 MGMT PKIB ATF6B RAB11B DNAJC19 SEC16A GLRB KAT6B CUL4B CACNB2 FBXL3 UFM1 MRPL16 LRRC75A TMCO1 ZFAND5 CRLS1 ANKRD44 MPC1 MTUS2 FIS1 PTGES2 CCDC107 CETN2 SEC62 C15orf40 SLCO3A1 USP12 NDN NOVA1 TTC39B TASOR2 METTL14 UBQLN2 RNF167 PTBP3 TTC14 NCOA1 CDIP1 RTRAF IER3IP1 TRIM4 TAF1 FTL GPATCH11 FAM120A IMPA1 TANC2 RAB2B MED6 PRPSAP1 AUH RGS13 RPL30 CITED1 IZUMO4 YPEL5 NPNT DYNLL1 PRMT1 PDLIM2 CBX4 GON7 PSMB5 IPO9 SKIC8 CTSB PKD2 RPL22L1 USP16 ADGRB3 DDX17 JPH4 NOL3 ANKRD54 RPS26 HACL2 UQCRC2 CAPZA2 HMOX2 KAT7 SURF4 FHL1 CPSF6 SCG5 CASC3 CHD1 MAP1LC3A JMJD6 LYRM1 PAXBP1 COPS5 ADA2 AKT1S1 SDHD TMEM130 BBOX1 PAK1IP1 UBE4A MON2 ILF2 PABIR1 CEP104 PPP1R17 NUBP1 FAM161A SNU13 APPBP2 BBIP1 ZNF587 NT5C3B CPLANE1 NAA20 PIK3C3 PICK1 PCIF1 ARID5B HEBP2 SLC35B3 FAM171B CDH2 NRSN1 NDUFS8 TMEM259 ATP6V1C2 ZNF483 TIMP2 PURA TPRG1L TLE5 CHIA MYL12A CREB3 YKT6 CALB1 MATCAP2 WDR11 MID1IP1 DDOST UBE2Q2 SEC11C CZIB FBXO21 DNAJC16 MANBAL CAP2 GAL WHRN FSTL5 DCXR EPS15 NICOL1 EXOG AEBP2 ABAT METTL23 TMF1 SSB GPAT3 TGFBR3 TOMM5 ERCC1 BSDC1 THAP7 PTEN RAI2 ARID1B TMEM18 LRRFIP1 ARMC8 CD46 CERS2 TMEM258 SYNC CPSF7 COA6 GOLGB1 RBM6 GABARAP PRRC2B TRPC4AP EIF3K MOAP1 ELK4 CPE GGA1 EZH1 SDC4 XPC NDUFA13 HTATSF1 CCND1 MAPK10 AKAP9 ZNF281 MED28 CYB5D2 ARFGAP2 NDUFAF3 GCC2 TC2N SHOC2 TDG SELENOI VMA22 ITGB6 NKIRAS1 MRPL23 CYSTM1 NEDD8 B3GLCT NDUFS3 REEP5 HERPUD1 CWC27 TRIM23 SRSF8 C8orf76 CALCRL CIRSR TMEM38B TOMM20 RFX3 GRHPR ACADM PQBP1 FAM133B MRPL58 TMEM123 RO60 EPC1 ECHDC1 RNASEH2C MAPT GOLM1 WDR6 NAT9 MCRIP2 SWI5 FKBP11 CHCHD7 NBDY MAMLD1 TMEM209 SLC3A2 MTF1 PBXIP1 CCDC59 YME1L1 BCR N4BP2L2 MAP4K3
